Paper: PMC11685001 (part 1 of 3)
Gene lists read by software from the paper's tables and supplementary files (Rummagene). Names were converted to human gene symbols, whatever the organism studied; row order is not kept.

Column: ART-77-99-s007.xlsx-STable_2_gene_list_of_module_m-MElightyellow_Gene
Genes (2057): CDK12, TMEM255A, DGUOK, CCDC150, ADNP2, FCGBP, FBXL12, CKAP2L, KDELR2, PNMA8A, KDELR3, BMAL1, MGST1, ALDH1B1, FOXN2, CDCA7, TTL, CHKA, YWHAB, IRAK1, GUF1, ALG8, FGD2, ZMAT3, ACTB, PIGW, MAZ, ZBTB22, ANKDD1A, PNPLA3, ACOX3, HSD17B14, H2BC11, MELTF, CHRND, ARMC9, SAE1, DZANK1, CEP290, ECT2, TRIM29, MFSD11, SPTBN5, CLN6, PNKP, PHF23, TAX1BP3, RPGR, HS3ST1, ARPC4, EXOC3L2, SPAG5, ZBTB46, SCRG1, AOC2, PLXND1, TUBB2A, SEC14L2, UBLCP1, B3GALT4, SHQ1, TLCD3A, PRKCSH, CEP250, CD101, RAB9A, NBPF26, ATP6V0B, SLC36A1, HLA-DOB, SRGAP1, RAD9A, EEF2KMT, CASP7, PLXNB2, SPATA18, TROAP, KLRB1, SMURF2, RHNO1, ARFGAP1, PDCD1, DMWD, FNBP1, SRGAP2B, DCLK1, EGLN2, PPP4C, CCDC57, RHBDL2, RRAS, PRMT5, DGKA, SYTL1, WNT2, MYO15B, DGCR8, WWOX, ERRFI1, SLC35F6, TRMT61A, SRSF3, PFKP, PPP1R35, BCORL1, ADCY8, ATM, ICAM1, HABP4, DERL3, TRIM8, CSTB, PIEZO1, ZNF324B, SNX1, IL33, AARS2, P2RY11, ATAD2, B4GALT4, NINJ1, SPATA2L, BAX, KIAA1671, PPM1D, MACROH2A1, SNRPA1, ACTL6A, XDH, SPIN1, EDA2R, FARP1, PDF, SLC39A7, DSCC1, PANX1, SLC71A2, NIPAL2, TMEM179B, CREB3L2, SMG9, OTULIN, NR1D1, ARHGDIA, LOXL1, CTNNBL1, C14orf119, ATXN3, SOCS3, TLK2, COPE, ZDHHC15, PHC3, STRN, MT1G, CHMP1A, TMEM219, A1BG, KLF11, LTK, TUBB6, SF1, INF2, PPP1R3G, LRFN4, CISD2, MYADM, PTMA, MIEN1, MYMK, SLBP, C1orf35, PLD1, TMEM234, KCNMB1, BBOF1, TDP1, PEX16, CHGB, MAP4K4, PCDH7, NCKAP5L, PPP1R10, CNIH3, CYB561D1, PGLS, WHR1, TRAF3IP2, CCDC61, TCF25, SKA2, MT1M, CYP1B1, PLEKHA5, MUSK, GPATCH4, IFT88, GPR176, CDK3, KIF23, CERKL, DHFR, STAB1, ALG14, CNTRL, PVR, SLC3A2, PES1, NF1, SLC25A13, CCDC152, FIBP, DPAGT1, HAAO, TBC1D10A, U2AF1, MC1R, MOK, VIPAS39, CCNE1, RPS6KA6, AJUBA, SMPD2, EBF3, SEC63, SERPINB9, TSC22D4, TNFRSF10B, ZNF664, CCDC14, ADAMTS18, CCDC9, PIP5K1B, CBLB, RPS27L, FMO1, RFT1, SLC35B3, PCDHGB2, CLIC2, SHD, MAL, LSM2, MCRIP1, KLRC1, AMDHD2, NCK1, UBAP1L, FBXW9, APTX, ZNF598, ILF3, CLCF1, VDR, PMM2, RDH5, RHOA, ZNF852, TSEN54, AATF, TCEAL9, GRPR, ZNF430, CKLF, PDE6G, ROM1, AMPD3, ESYT2, CAMK2N1, PHLDA3, C11orf96, TSC22D2, SDAD1, NES, PLA2G2A, FAR1, CEP164, ZIC4, HNRNPF, EFHC1, PRR13, NEMP2, TBCEL, ENC1, ITPK1, GK, SEPTIN9, CEP55, MREG, SLC25A17, COMT, DPP3, IGFBP4, CDC20, SPAG4, RBBP9, ZFP36L2, S100A6, PON2, TMEM45A, RAB38, SZRD1, GREB1L, YWHAH, CCN4, FKBP11, ITIH3, PGBD5, SUMF2, KIF2C, FOXM1, EXOSC3, RRP1B, LCAT, IFITM10, DIO2, SYDE2, FOSB, MSH5, SART3, RMI2, LDOC1, MYCL, SLC25A28, KCNN3, SDF4, SRGAP2, CNPY2, NDST2, ATAT1, CLPTM1L, XG, MED17, AGFG1, ATP13A3, OSCP1, CLEC11A, LGALS12, DRAM1, ENOX1, KLC1, MAST3, GALNT6, NIM1K, SCT, WDFY2, RBPJ, SGSH, CBX6, CCN5, RBM3, SLC30A2, HAS2, DDX27, KCNK6, ANLN, CD200, PVALB, UGCG, TCF19, ZNF700, CHFR, FASN, CASP6, SACK1D, OSGIN1, DAGLB, NFKB2, CFAP91, NSRP1, FBXO17, YARS1, CFL1, CDC14B, XPC, KIF18A, AGPAT4, TWIST2, MSX1, NEFH, SAA1, NPC2, BUB3, STIM2, SGMS1, IMPDH1, AK4, PI4K2A, OSMR, GPR35, TIGD1, TUSC3, RNF181, NMRAL1, LYAR, UNC45A, SLC5A3, ARL3, CCDC3, TMEM43, SLC75A1, SPHK1, CNTD1, P2RX5, MYT1L, SETDB2, NPHP4, TNS3, DGKQ, LRATD1, SNX7, ARHGEF5, UBE2Z, PXDC1, ST7, PTPN18, CPXM1, PLAC9, C15orf40, BATF3, MYC, CRACR2B, SFI1, CXCL8, RGPD8, SLC25A5, CHODL, EPHB2, CHD3, MELK, CHN2, DALRD3, RGS4, STEAP1, SLIT3, PLRG1, C19orf25, COL5A3, CSRNP1, SRC, WNK3, POU2F2, TRABD, GTF2F1, ZDHHC12, TSLIG3C, RALA, LRRC59, DDB2, CEP78, AGAP3, DDX41, PTPN2, CENPT, CAPN2, TNK1, KLHL17, EWSR1, CXADR, DTNBP1, QPCTL, VCF1, CHD6, POFUT2, SLC61A1, CERS4, SLC36A4, LAMA1, NCAM2, RNF103, METTL27, NEK2, SIRT7, BET1L, ABCA7, KIF3B, ADCK5, E2F1, CLIC3, NRSN2, TOR1A, CCNF, DOT1L, LIMK1, KLHL18, NUPR1, KRT18, ZNF280C, EFCAB11, CALR, INPPL1, ARHGAP36, H4C16, CRABP2, SAP30BP, CDK5R1, TMEM208, BUB1, POLQ, ERGIC1, DUSP12, LIG1, GGH, RAB42, TSPO, SCAMP2, STS, ZBTB35, HOXB2, CCDC178, TMED9, CHST14, RAB5A, TRAF2, TSPYL4, LSM8, DCTD, PTGR1, ETV4, NFKB1, ARF4, DCAKD, RBMS1, LRRC8D, RBM45, CTU1, NBPF8, PITPNB, CREBRF, TRAPPC10, ARRDC4, RNF217, DIAPH3, WDR43, PLEKHO1, GLI3, TRPV2, RNF145, CTTN, MMD, LMF2, PCSK2, SEC11C, POLR1C, GFPT2, FBXO36, FAM20C, STARD13, TTC7A, NUP93, WDR75, NDC80, ZNF77, WIPF2, ZNF726, TTC13, NBPF14, ZNF276, TYMS, SND1, ORMDL2, LTBP3, VEGFC, SSTR2, ERBB3, PATZ1, LRCH1, NCAPG2, IL10RB, FCRLB, CHERP, GSDMA, MYBPH, COL9A2, AMOTL2, ADAT2, DENND6B, STK16, HOXC5, TLNRD1, TMPO, FKBP2, CYB561D2, SH3BP5, GLB1L, RPL3, SH3GL1, POLD3, SPC25, IER5, TRADD, ANXA2, NEMP1, PRXL2B, CRIP1, PRELID1, C8orf58, LMO2, DSEL, CDK5RAP2, KDM2A, RGS17, NOL8, OTUD5, VARS1, ARHGEF40, RIN1, CKAP4, MYL5, WDR45B, GPHRB, CHRD, MDM2, TACR2, RNH1, MYL9, CCR7, PTK2B, EIF4A3, CHST3, TMEM248, TOR2A, PRRX2, EZR, TMED3, LRRC75B, ZNF525, DDX55, ADAMTS1, TUFT1, BID, COX6A1, MARCO, CD24, NBPF9, MYO15A, CHRDL2, BIRC5, PCNX3, ENTR1, ACOT4, ARID5A, PMM1, TMC8, PTGER2, TMCO1, GRK4, ELOVL2, ACTR2, ARL4A, MYO19, TMEM54, METRNL, ALK, MYO5B, GLIS3, OGFRL1, SMIM5, STN1, CHTF18, RTL10, ALYREF, SSR4, SEC11A, ZBTB10, PRDM8, TMEM265, ZNF506, SCAMP5, HPCAL1, PRR11, HERPUD2, SNX22, B4GALT1, PRR7, ABL2, SULF2, C11orf98, RB1CC1, GTF2B, SLC37A3, CDK6, RPL39L, CCDC32, STAT5A, DDOST, M6PR, TUBA1C, PHYKPL, DLG2, UCP2, OLFM2, GLYCTK, RAP1B, DACT1, ALG5, HLA-DQB2, C12orf43, VASN, LMO4, SLC52A2, CFI, UBE2S, FAM13A, MAP3K3, HPRT1, MLKL, PLAGL1, SOCS1, DHX38, WASF1, CXCL12, PLOD2, NR4A2, RBM7, EZH2, PLD2, DSN1, PERP, TMEM144, GUSB, ARMH1, MOXD1, RAB35, HDAC7, NCK2, NSUN4, SEC23B, NMB, TRAF3, BMX, CCNL1, ZNF707, IGFLR1, PMS1, SNW1, RAVER1, CSTPP1, ADISSP, CCDC34, MYOG, PFN1, GM2A, REST, MRGPRF, RASGEF1A, CADM2, POLR2A, STRADA, ZNF655, UAP1L1, DEPDC1, CPNE1, ADPRS, TTC9, COMMD6, VPS16, ATP13A1, NEU4, DENND2B, SNRPF, CDH15, CHPF2, ACTG1, YRDC, TRAPPC2, GLCCI1, CHKB, ZFHX2, MEX3C, CYP11A1, ANGPTL2, TNFRSF18, PLXNB1, ATP8B3, CD40, CDC42, LOC102724159, CIB1, NPC1, DUS2, LOXL2, PLA1A, NME1, GNL1, AP2M1, TECPR1, PWP1, SNX33, PRKAG2, IL24, KATNB1, GLT8D1, TAOK3, AAR2, MYBL2, ACVR1C, MORN4, RCC1, BCL3, CCDC77, VWCE, NOP16, GNB2, KLF10, EBP, ZNF396, ZNF207, CPA4, FUOM, B3GALT2, SIGLEC16, BCAS1, DRC9, CCT5, G6PD, TERF2IP, IGF2R, CETN2, CENPF, HES6, SSR2, CEP72, H2AX, ZNF682, CD79B, BCR, H4C8, RAB32, TRIM62, LGALS3, ITGB7, KLF6, GALNT5, RBP1, SETD5, DUSP5, RRAGC, GSDMB, DYNLT2B, TAF1B, NUSAP1, ADAMTS14, MRTO4, LSM7, ATG7, FAM174C, NCS1, PTGIS, ZNRF2, ERP29, ERAP1, ACTN1, BRD1, TLR9, RIPK3, ROR1, CEP57L1, ARC, CTSB, STK39, ZWINT, ASB6, SPIRE1, TMEM260, CFAP20, SNX29, IKBKG, WASF2, TRPM2, CYRIB, STX4, PSPC1, KCNE5, LIPG, PLEKHM1, PDE8B, CAPG, WDR81, IL7R, RHOC, LIMA1, KCNJ5, DLGAP4, ADORA3, TSGA10, ST8SIA1, TATDN2, PLA2G7, TSTD1, EVA1B, TGIF1, CENPN, HPS1, CDCA5, ETNK2, KLF4, SAPCD2, TOR1B, HLA-G, WHAMM, CST3, PAPPA, HELLS, RAB27A, TTC39C, COPG2, DYRK4, RAPH1, DBF4, ATXN7L3, HAUS1, IRAK2, RANBP3, PODNL1, RPN2, TMEM39B, CYP19A1, P4HB, DDAH2, TUBA1B, CHST11, TIPARP, KLHL4, RASA3, CBFB, PYCR3, MIDN, ACTC1, SLC38A12, CARHSP1, ABCD4, LRRN4CL, PABPC1, IER3, PARD6G, CORO1C, SERINC2, CDK2AP1, DBNL, MAPRE1, EML3, MTUS2, SLC39A10, FOSL1, HTRA1, ITPRIPL2, TWF1, CDCA8, TXNDC5, RWDD2A, CHMP4A, CGNL1, KIF26B, KLF2, TMEM86A, CSNK1G1, SPIRE2, SNX8, PSMA5, DXO, RIPOR1, TTC21A, PCDHB13, PDPN, PRC1, TMEM184B, PTPN12, DGKB, PFDN2, NCDN, SH3BP2, REL, ATP2B1, SYT1, TOP6BL, MCTS1, IL20RB, ADAMTSL1, JRK, ZNF410, PAXX, TOR3A, SEL1L3, TNFRSF10D, ANP32B, PLEKHG4, LXN, SLC24A1, FGF7, CDKN3, GPR183, TENT4A, SQLE, B3GALT6, PLA2G5, FKBP1A, HPS3, SFT2D1, MT1A, LGALS1, CENPU, LPIN3, CRIP2, DCUN1D3, CDKN2B, TUBB3, PAFAH1B3, PDCD6, NEURL3, SLC35F2, RNF130, BTG3, SLC25A43, GPX1, LPCAT1, HSPG2, TBX19, SLC38A6, VKORC1, GALNT10, CDK5, ATAD2B, CD63, RDH11, PARVA, TSPAN4, JUNB, BACE2, PUM3, PTTG1, CELF2, TMEM198, CCN1, RNF212, SLC45A4, ACOT9, DDX39A, WDR46, C3orf52, CLBA1, SFPQ, TBC1D15, TMTC3, PLOD3, MAPK1, MYL12B, ARL5B, NFYA, FNIP2, ALG13, FMNL2, FMO4, UBE2W, STAM, ARHGAP11A, NCAPH, PDXK, C2orf81, SHF, C1orf54, EBI3, STK17A, RNF4, KCTD17, ARID3A, LPCAT4, NHLH2, SAMD11, LDLRAD3, TRAF1, SREBF1, RABL2A, CEP41, AKR1A1, PRTFDC1, EGR2, ERI1, SETDB1, SRI, ILK, DTX4, SDC3, PABIR2, NUFIP2, TOMM34, KCNH3, PBLD, ANKRD53, TNFRSF12A, ASF1B, SUSD5, OGFR, BUB1B, RTL5, KLF5, TXN, STK24, SLC20A1, LMO7, P3H1, ANKRD13D, GOLGA8A, CSDC2, DSE, ATP1A1, AKR1C1, EHBP1L1, SURF4, FAM91A1, CDC25B, FBXL2, DIRAS1, SELENOM, SF3B4, CDC42EP3, IMPDH2, DTNB, DHFR2, TLCD5, RTN4R, VPS4B, CDR2L, CRLF3, XRCC1, MYDGF, MAD2L1, ATP6V0D1, GNB1, MSANTD3, SIDT1, EGR4, BLVRA, FARSA, KCNC4, UGGT1, MEIS3, S1PR2, TCTN1, S100A16, PCNX4, HAGHL, CREB3L1, GTSE1, FARP2, NFKBIL1, EBPL, STK26, WWTR1, ADAM28, NUMBL, ARSA, ANKRD1, PIM1, SNX18, SLC2A6, SPINDOC, TINF2, HAS1, BRCA2, GATAD2A, HGF, PCYOX1L, SLC16A6, MPP3, DYRK3, DLGAP5, GPR18, FGF16, FLVCR1, TDO2, MIS18BP1, OTUD1, SERTAD2, PLK3, DUSP14, SLC43A3, H2AZ1, TEP1, TGFB1, PRDX1, NIP7, RIC8A, JPT1, TNFAIP3, SLC44A1, CEMIP, EXOG, SLC26A11, RIOX1, NRM, UCHL1, CHD4, PRPSAP2, GYPA, PRPF38B, TTPAL, EFCAB13, SLC49A3, CLEC2B, CERS5, C4BPB, SEMA3A, TAMALIN, TYRO3, SLC37A2, OXTR, HS2ST1, MITD1, NXT1, TAF2, TSPAN15, TRA2A, HENMT1, CD151, MRTFA, MYL6, LAMA5, TPGS2, PTBP1, SPACA9, KAZN, SRSF7, ATG9B, GORAB, PRPF3, SLC13A3, MKI67, ZNG1F, PHF5A, TRIM27, DENND4A, AEN, BEND6, SLFN5, SLC35A2, FJX1, FUT8, AHR, ARL4C, MED8, EIF4A1, SUMO3, JARID2, TDG, TMSB4X, MIF, ASAP1, PDLIM4, NUP107, GDAP1, GASK1A, SCUBE1, ACSF3, PCED1B, PSD, ANGPTL4, ESPL1, KCNQ4, NDOR1, RHOBTB2, CAMK1G, SLC39A6, CSPG4, NOP58, RECQL4, MANBA, TGOLN2, FRMPD1, PHC2, COA4, CLN5, MAD2L2, BOK, SRPX, ORC6, IGF1, CKS2, TMA16, DYNLL1, ZNF837, CKS1B, APBB3, RHBDD2, TCP11L1, MED10, ATP6V1F, COL8A2, SEC61B, SH3TC1, MAFF, VILL, TPMT, SPDL1, PPP1CA, L3MBTL4, ZBTB7C, ZNF665, CAPN15, SACK1G, NXT2, SLC5A6, DENND5A, CTSA, TPD52L2, KCNN4, TNFSF9, SAA2, DHX15, UBASH3B, DUOX1, KANK2, SHROOM3, WHRN, HSD3B7, RCC2, PEDS1, SELP, PACC1, CTSH, CXCR4, HTATIP2, CTSZ, SAA4, MACROH2A2, CENPL, LYSET, LRRC61, STX5, MTHFD2, ZYX, CUL4B, MAPK13, SLC16A2, CLTA, WFDC3, PCDHGC3, CHCHD6, FRMD8, TBC1D19, FANCA, NOG, USP36, FOXK2, SLC16A4, TP53BP1, SERPINE1, APOBEC3B, ZSWIM6, CENPH, EXO5, GOLGA5, NFIL3, ANKEF1, NUFIP1, ZNF888, NFKBIB, RYR2, PLEKHA7, SNX25, PHTF1, GSS, SDF2L1, SLC39A13, PRKX, ZCWPW1, GPR37, SLC39A1, LOC102724428, AREG, MPV17, FCHO1, SLC22A15, TGFBRAP1, NHS, TPCN2, NTM, ZNF714, ABHD2, AKAP11, MON1B, SAMD5, EGR1, DPP7, HMGB3, DVL3, PPRC1, BLNK, S100A10, RETREG2, VMO1, TNNT2, TIMP1, MANF, RAD51B, FAM234B, EIF3D, SLC12A9, ULK4, RNF40, LENG8, MCM6, TRAM1L1, SLC35C1, MCTS2, C7, S100A13, SOX8, POLR2G, EIF2AK3, ATP6AP1, XRN1, TCF21, ALG1, RAB4B, TIMM10, CYTH2, SIDT2, CDKN1A, CENPW, SLC4A11, CENPE, APOC1, PTPN1, KIF19, UFC1, YTHDC1, GPC4, MYOF, TEN1, RARRES2, LRRC17, CXCR6, ELL3, MTHFD1L, H2AC25, TTLL1, RUBCN, JAG2, PNP, ENTPD7, CRMP1, ST14, ADRA2A, KIF4A, NPM1, LILRB1, SMPD3, RELB, KCTD12, BIRC3, LRP11, STK32C, SRPRB, SCN5A, BLOC1S3, ZNF316, SLC24A2, CH25H, SERPINF2, MFSD2A, MCM5, CD81, ZEB2, SNX30, BCL10, ANXA1, IGFN1, CNOT9, ATG4B, LZTS1, KMO, CAPN1, BAAT, SLC37A1, CABLES1, TMEM127, ZNF18, PANK2, CBR3, NRBP2, FYN, RAB7B, VIM, NUDT5, NOTCH2NLA, LRRN3, EPHA1, GNL2, ARSG, MCM10, MANBAL, SH3BP4, TRMT6, ADK, MEA1, FCMR, TBC1D2, EHBP1, GPATCH2, PPIL4, XRN2, LAMP1, ERFE, MDP1, NSMCE4A, KRT7, KIF24, TCTA, ADM5, CLCN7, SPDYE5, CD226, TRIM11, MYO9B, IL1R1, MOB1B, CIT, SS18L2, PPP1R15A, DPY19L3, PLK1, NSMF, MYO5A, CYFIP2, PRKCE, QTRT2, APH1B, AGAP9, C3, GNL3, PIGA, VASH2, TIMELESS, ZBTB7B, SUSD2, MTCL2, NIFK, CLP1, REPS1, CDC42EP1, VGLL3, UHRF1, DAGLA, MAP3K12, KIF9, LRR1, TSKU, GFUS, ADAM33, KCNT2, MCOLN1, DMBT1, ZGPAT, GLI4, RPP25, OSBPL3, IER2, STC2, NME7, S100A3, KMT2A, OSM, RABGAP1L, RASGEF1B, GGT1, GLIS2, SCUBE3, AURKB, CBX5, PSMC4, AP2A2, CLIP3, LGI2, RFC4, ERAP2, POLA2, TRIM47, PRKCZ, DHX8, GPM6B, PIGQ, KDM1B, CES4A, MGAT1, EMP3, BRI3, ZNG1A, AKR7A3, ZNF280B, COMMD4, HVCN1, RHEBL1, ACKR4, DUSP4, CHIT1, LTBR, LRCH4, AFAP1, AMMECR1, ITGB8, GFOD2, ADGRD1, TMEM218, PRDX4, DDX21, CCDC159, ANKRD36C, TUBB, PIM3, MTCL3, BRD2, TRIP6, EEIG1, CLCN5, MCTP1, TTYH3, FER, ARL13B, PLCE1, NBPF15, ZPR1, TIGIT, ADAMTS2, TNFRSF6B, REV3L, TMSB10, TENM4, CDC42EP2, B4GALT5, PLPP5, CDK2AP2, IKBKE, ATF5, ZNF394, FAM117A, BAIAP2, CDC42BPB, ATP6V1A, ELOVL3, ARF3, SPTAN1, INTS14, SCARF2, AVL9, VAX2, LRP1, FBLIM1, ATAD5, VAMP8, LMAN2, AURKA, UTP4, CYB5R3, IFT140, BRIX1, PEF1, FAM171A1, MAFA, EXOC3L4, NPIPB13, NGEF, TMEM176A, RASAL3, TRPV4, PRXL2C, ALKBH2, PHC1, HIVEP1, MMP14, RFWD3, ZC3H12D, EVC, THBS1, MERTK, UTP14A, ZNF581, KIF20B, HS6ST2, RHPN2, PCLAF, MYO1C, AKAP13, MRAS, ABCC3, APP, MCUB, SGTB, MEIS2, ARL10, EXOSC4, MVP, PPP4R4, PLEKHA2, LOX, ZNF580, CCDC87, SPON2, EIF6, ERICH1, ELF4, ARF6, WDFY4, TTLL4, RGS10, ETV6, ZBTB2, CCNB1, HSPB8, TIAM1, S1PR3, DHDDS, TIFAB, ZNF263, ERLIN1, MINK1, ANXA5, PCDH20, SEMA3F, ANKRD13A, TOE1, ELN, BDKRB2, NEK6, SIGLEC11, ZNF880, BBIP1, CAD, GSTO1, GPR68, GUK1, CSMD2, TOP1, ID4, PIK3R6, TRIP13, SLC50A1, ABHD12, PSMD10, TTLL3, BRIP1, MYH8, CDK9, STIL, ATF3, FAM32A, PLVAP, LZTS2, CARD9, PODXL2, ARHGEF17, NUCLEOLIN, PEPD, BCAP31, ENO1, CDCP1, NBPF3, FTL, RALGDS, ST8SIA2, PCSK7, TIPE3, TCF7, FBXO4, ERF, GRK6, SCFD2, WDR88, RUNX1, MMS22L, OSGIN2, KIFC3, RNF26, CORO1B, OTOF, TAGLN2, ELF1, IGSF22, DCLRE1C, LY9, QRICH1, C19orf44, SLC38A10, CDS2, ADAMTS4, TNFSF12, HARBI1, SPIDR, STX18, REEP4, MSRA, SLC9B2, B3GAT3, NECAB1, ZFAND2A, TAF9, KLHL2, EMC10, TPSAB1, AFMID, DOCK7, AP1B1, PIGT, POFUT1, SHLD1, UBE2E2, CTSL, CRTC3, ALG3, PIP4K2C, CTSD, ATOSB, TEAD1, SPATA17, APOBEC3D, ARHGAP22, RNF19B, COMMD5, TXNDC17, PLIN3, MGAT4B, TMUB2, APOL4, CHIC2, FSTL3, KIF13B, SOX15, FADS3, GPSM1, NOP2, CDCA4, DEF8, OSR1, COASY, RACGAP1, DAPK3, NOP56, AVPI1, PSME3, TEDC2, PRSS36, QSER1, BAIAP2L1, PDZRN4, LIG4, HDGFL3, GPR153, PHLDA2, HM13, CCDC181, DPCD, CRELD2, DLG5, NNMT, NGFR, EDEM1, TNFRSF13C, DHX37, GDI2, EME2, LATS2, ENTPD1, PLCB3, ANKRD10, RSU1, ELAVL2, SMIM29, ATAD3B, TULP3, ALG2, PLA2G15, ASPM, EHD1, TNFSF15, SLC25A1, GTF3C2, RAE1, SUPT3H, ZMYM3, EGR3, FOXP1, DDX56, CEBPA, ATOX1, CCDC137, RAD18, NR1H3, SLC2A1, NBPF19, PRUNE2, CNOT3, SLC23A2, SCG5, TRIM44, EMP1, CXCL3, TRAPPC14, MNT, ZFP36L1, PTK7, GLA, ANKRD13B, HNRNPD, PHF13, TTC7B, TMEM171, NCBP2, GSR, TAF1C, POP1, KIF20A, TMCO6, TADA3, SLC31A2, GHDC, ITPA, NBL1, CNIH4, PAXBP1, SYNE3, ZNF296, GAS1, S100A4, MOCOS, MICALL2, ACVR1, TNFSF13, C1RL, EIF5A, DUSP23, GPRC5A, ASCC3, TMEM87B, OIP5, NCR3LG1, MYL4, RYBP, METTL13, LGALS2, BYSL, RCE1, OAZ3, PKN1, E2F2, AMBRA1, EXT1, LRRC27, NRCAM, GINS3, CEP152, ROBO1, SH3PXD2A, FZD6, HS3ST2, KDELR1, PLBD2, RENBP, SART1, ZNF182, SKI, BMAL2, AAK1, BBLN, PPP1R15B, S100A2, UBXN11, PKNOX1, H2BC12, MSTO1, PPME1, MTPN, CAVIN3, CHEK2, CEP15, CCNB2, POLE2, ZMIZ2, FKBP15, GNGT2, CXXC1, DYNC2I2, MEDAG, FAM216A, RAN, BFSP1, ATP5IF1, CREB3, RAD51AP1, TBL2, NET1, CPNE2, SRA1, RND2, UPP1, ARHGAP4, IFI27L2, ZFYVE28, RBM4, EPOR, RAB5C, ATP6V0E1, STX1A, HAUS8, GPR108, ERVFRD-1, TP53I11, RAP1GDS1, MPDU1, BBC3, CRACR2A, TTLL5, TRIO, PSMD9, RGS16, HACD1, CDKN2A, PBDC1, USP3, ATR, CEP170B, RHBDF2, PLA2G4A, ARPC2, DIMT1, OCIAD2, KIF14, TREM2, BIN3, CCND1, WDR27, LYPLA2, RAB34, PPIA, HPS5, HTR2B, ITPR1, CRTAP, ACTR5, GADD45A, RPL22L1, NDRG1, COL19A1, CDK18, TMBIM4, DYNLT1, IL20RA, IST1, LUZP1, GADD45B, PTGIR, MAFB, IL32, GOSR2, UBE2C, STARD4, TMEM214, NFE2L3

Column: ART-77-99-s007.xlsx-STable_2_gene_list_of_module_m-MEdarkred_Gene
Genes (1508): KLHL35, TRIM41, CENPK, TASP1, TBC1D22A, CREB5, SPINT2, LRRK1, PIK3CA, TXNDC9, AGPS, AHRR, SLC2A9, CD209, AP3B2, FES, WDR41, DLL1, ANKS6, NKAPD1, C14orf132, TRIL, IGFBP6, RLIM, ZNF136, FAM193A, CSNK2A2, PTCHD4, MSN, FAM111B, NCSTN, JAZF1, HCFC2, BOC, PLXDC2, MIA3, OTULINL, KCTD11, ENPP1, PBK, CALD1, SLC39A11, APOBEC3F, ZNF35, NCEH1, TPX2, ZFP37, TCF12, ANTXR2, PDIA4, THBS2, ZNF468, GDF9, SCLT1, DEPP1, TIMP2, DTD2, TMEM178B, RUSC1, PITPNM1, GINS1, YWHAZ, RTL6, THG1L, SLC19A1, OAF, NEK11, B9D1, SNX24, PPT1, PLCG2, CORO7, PIERCE1, ARHGAP1, SLC35A5, KIF5B, HDAC1, MYO7B, TNIP2, FRMD6, CHRDL1, SGPL1, ZSWIM4, ATP6V1D, FAM151B, UNC5CL, CABIN1, SLC35D4, FAM177A1, TMCC2, ICA1, FERRY3, ZNF630, TFPI, F13A1, CPSF3, PAPOLA, SLFN11, PIP4K2A, CYB5R4, MS4A7, TRIM4, RNGTT, SCARB2, IL7, CTTNBP2NL, POLH, CPQ, SAMD4B, CD163, ARSB, TMEM176B, STC1, KIRREL1, FAM180A, ATP6AP2, REEP3, ABCB8, SDCBP, ZNF223, BTN2A2, DOK1, IL22RA1, IL21R, NECTIN1, TRIM9, AQP3, GPR107, OLFML3, GBGT1, TRA2B, FRZB, TSPAN31, BEX3, SNX11, TRMT10B, BLOC1S2, DAPK1, NPTN, DENND1A, LRRC8B, TPP1, ATP6V1C1, SLC67A1, MYH4, GPR82, P4HA3, STMN1, WWP2, OLFML1, H4C9, SET, MFNG, DDR2, MMP9, ZNF200, SC5D, BZW1, HHEX, ADAMTS6, ACAD11, FUT4, NUP50, ZNF101, HEXB, TSTD2, TMEM53, ARHGEF1, ZNF582, RCBTB2, PLPP1, SHLD2, SULT1A2, TMEM267, MAP9, CELF6, TMEM200A, ACP5, DNMT1, STX10, GIMAP2, PLEKHG2, CABP4, CSF1R, RANGAP1, MFSD12, BLTP3B, ZNF593OS, GTF2E2, ITM2C, SIGLEC7, UTRN, HPSE, TIMD4, ARHGAP18, DTL, PIPOX, OS9, ADCY3, BEND3, KNSTRN, MAN2B2, TSPAN9, LY75, C1orf162, TENT2, ATP6V0A2, STAT4, GAS7, GPR137B, CHPT1, ADH5, FAR2, MAP3K11, RAB43, CLSTN3, RTKN, CAMK1, CERS2, ZNF668, ZNF169, CADM3, ARLN, SERPINH1, ABHD12B, GRAMD4, IQGAP3, HNRNPR, UTP3, MAP1LC3C, TUBA1A, PDCD6IP, MESD, GFPT1, UGDH, RUNX3, RAB13, HTRA2, FBXO27, EDEM2, SLC9A9, DNM1, TLR7, CBX4, ZNF521, PGRMC1, MPEG1, C1QB, USP6NL, PATL1, SCO1, CLEC4G, LRRC3, PRELID2, SPIN3, KRCC1, C1QTNF6, ETV5, CLN8, UTP18, PTTG1IP, NFE2L2, NIBAN2, GCNT1, PSAP, AMIGO2, PSAT1, BLOC1S4, ISLR, EFL1, PPP6R1, TMEM33, UNC50, MARS1, NECAP2, ZNF44, TMEFF1, STAM2, HACL2, ADAMTS7, EXO1, SYT15, STX6, ALDH1A3, TACR1, PSEN1, SKAP2, CLHC1, HELQ, PPP1R12A, BNIP3L, TBC1D16, PNN, UTP25, ACP2, NBDY, CRHBP, CDKL1, MAGED1, GTPBP4, MS4A6A, CAMKK1, SRP19, ING3, SERINC5, PRCP, CCND2, APOE, HNRNPLL, CSKMT, DCAF4, ZNF426, HIVEP3, SEC24D, GAL3ST1, STK36, CLDN1, PYGB, PIGG, CISH, WDR4, MMP11, CARD11, ATP6V1B1, SCIMP, TMEM183A, NRAS, CD82, MYH10, SF3B3, ZC4H2, SLCO2B1, RPP40, SPMIP4, WDR48, DYNC1I2, ARMCX1, CDON, ABHD15, ADCY7, PSRC1, FGL2, MRC1, PDCD10, MBIP, CAAP1, IDNK, PRRT3, SLC35F5, CYP4V2, TRPM7, SYN1, C2orf42, PTPN22, TNFRSF21, NVL, THSD1, TMEM236, PKMYT1, SLCO2A1, BLM, LHFPL2, ASAH1, SLC9D1, IER5L, EMB, IL34, CHI3L2, EPB41L3, TMEM165, CD33, TANC2, NBPF11, NPL, ZGLP1, MAP1A, VPS35, ACKR2, P3H3, DDX24, SGPP1, COL16A1, B3GNT2, CD58, SLC25A24, OSBPL5, DUSP6, CC2D2A, PIGB, CCAR1, CTDP1, GOLM1, PDGFC, STK38, TP53I3, PPIP5K2, AP5Z1, PTGES, DCLRE1B, S100PBP, FBXO22, ZNF843, COL9A3, SLC35G2, ATG3, ABCG1, DCAF17, CTSO, PDCD4, HP, PHLDB2, TMIGD3, TMEM167A, C1R, ATP8B2, FMN1, TMEM50A, DSTN, SPCS3, KIAA1549, THOC3, TEAD2, ZNF33B, C1QC, RIMOC1, HSP90B1, CD47, NTRK1, WASHC2C, CD302, DTX1, ZNF117, BEX2, ASB7, RBBP8, ARSJ, SOX11, GALNT7, TMOD3, GAL3ST4, CREG1, SIPA1, ADAMTS16, TSPAN11, RIN2, MAN2B1, MYLK, TNFAIP6, GOLGA8B, SGO2, ANGPTL7, CREBL2, MFSD1, ZC2HC1A, ZC3H15, CENPQ, PRX, LEKR1, SOD3, MYEF2, MILR1, PRKACB, ZWILCH, LBHD1, ZNF883, HS1BP3, MINPP1, BORA, FLT3LG, ZNF556, SLC27A3, CXorf38, LBH, TACC3, CYP26B1, KIAA1586, SRP72, SCD5, MCAT, HACD2, PRSS23, ATP6V1B2, EHMT2, GPC6, TRMU, GPX8, RECQL5, SESTD1, PPM1E, TPM4, CXCL16, KIFC1, PRR3, EYA2, ACLY, NICOL1, PTPRR, CTSV, MID1, KIF11, MICAL1, MOB1A, TMEM150B, PSD4, ZNF681, C4B, SLC35G1, FBLN1, CCDC169, SRPX2, TLK1, IQGAP2, CRYBG1, NRP2, GABRE, PAPLN, MTMR11, TYW5, SORD, TECTA, HSPA12A, POC1A, DOK2, ODF2L, MS4A4E, EEF1E1, CIP2A, WASHC2A, PIAS1, RIMKLB, CCDC88C, GALNT14, PPAT, MED22, MAP6, RRM2, SLC7A7, FMOD, MGAT2, PIEZO2, CD163L1, SLC71A1, SMC2, FZD1, PDE1B, ABCB1, TES, LTV1, GPSM2, PAX8, FAIM2, TRIM34, ARHGEF3, GALNS, RAB36, SYTL2, KIAA1755, EME1, TPK1, TWSG1, RASSF4, SRGAP2C, PLTP, TRAF5, MAPK11, HESX1, ARRDC1, TBC1D8B, VSTM4, ZNF467, CERS6, NRXN2, FKBP14, TGFBR2, PARPBP, LGMN, TMEM106A, SLC29A3, HDAC8, ACBD3, ITGA11, LCLAT1, ABHD13, TBC1D9, COMMD8, TBC1D5, VRK2, JAM3, OLFML2A, ZNF20, AZI2, TNFRSF19, RARG, TPD52, TCN2, TP53BP2, TM2D2, MAPK1IP1L, SMCO4, GATD1, FSIP2, PFDN4, UNC119, GTF2H1, PTPRO, RNPEP, ZNF140, BMP1, SYNCRIP, RRAS2, CHN1, CTSC, CANX, PRPF18, CLIC4, WDR31, ZMPSTE24, RAB3IL1, AP3B1, CLSPN, MBTPS1, MFAP2, DCN, HEPH, CENPM, MED1, CYB561, MLLT11, TRAM2, EXOC5, ZNF286A, SSC4D, ALCAM, SWAP70, ITGA5, PLPP3, SERPING1, GALNT4, CEP170, FCER2, PAK4, CDCA3, ADSS2, GPNMB, ZNF334, MPP1, FBXO5, GLIPR1, CCDC200, SESN3, PIF1, PHF6, DBN1, ZNF718, EMILIN1, HMGXB3, AZIN2, ARAP1, ABRACL, ERP44, FZD10, PHOSPHO1, SGMS2, TSHZ2, VAT1, MARCHF1, MYF5, OSTM1, KDSR, IFRD1, FGFBP2, FAM184A, PHLDA1, PRPSAP1, SAMD3, FAM13B, RUNX2, TUBB2B, HMGCR, ASPHD2, FBXL22, SDSL, DLG3, REC8, PDIA5, RAI14, MAMDC2, ATP11C, SEPTIN8, E2F3, CCDC90B, IFT52, BAMBI, GIMAP8, FKBP1B, TYW3, ANKIB1, FNDC4, CLEC3B, FN3KRP, AMPD2, CABYR, KCND2, SLC2A10, CD300C, GLRX3, RCAN3, CDC50A, ANGPTL5, PRPS2, MGAT4A, HHIPL1, ARHGAP28, ABI3, TMEM216, EPHA3, DOK4, VPS41, ANKRD50, WDHD1, TMEM35B, MAML2, BCAT1, VAV3, HDC, PPP2R1B, TMX3, SLC31A1, SUSD1, STT3A, CD14, TAGLN, APLP2, COL23A1, PPP2R5C, CD68, SLC22A17, SPATA20, RND3, UBE2Q2, POLR3C, ORAI3, VASH1, KRT8, ZNF93, CDH2, ZNF845, H2BC15, PARP4, HFE, MALRD1, SPRED2, INSIG1, PTPN9, BLOC1S5, PABIR3, STAT6, MATCAP1, GJA5, MMRN1, LEO1, ZKSCAN4, ELMOD1, C1GALT1C1, ADGRL1, RHOF, POT1, KLHL6, ITGB5, SH2B3, LSP1, IL27RA, BUD31, CAPN5, CTHRC1, ATP1B3, GATC, B3GALNT1, SSR3, EAF2, SASS6, FXYD5, IDH1, PCDH18, SPATA13, ZBTB5, RAD51D, GNS, SARDH, ZNF484, UNC5C, DERA, DDX5, FCHSD1, CDC7, RAI1, SOAT1, EMILIN2, GLDN, CD4, CYB5A, LAPTM4A, TESPA1, SFT2D2, CDR2, GJA1, KLRD1, YAE1, PDE6D, CSTF2, TACSTD2, EDN3, PCOLCE2, MAP4K5, COL10A1, XYLB, A1BG, MEI1, MAGEH1, PFKL, EVA1A, LILRB5, SGCE, FAM241B, RAP2C, SLC30A7, QPRT, KCNK2, AIP, NUF2, GNPDA1, CD300LB, NDN, HYAL3, GRK3, COPB1, ZNF736, ESCO2, PLEKHO2, CLSTN2, ECM1, ABI1, AFAP1L2, SLC25A35, IRF6, DOCK11, ITK, TLCD1, FAM3C, S100B, UNC93B1, RAD51, CD180, C1QTNF4, ZNF544, ZNF311, COBLL1, INTS10, ODF2, PNO1, SEC22C, CDC45, STOML1, KRT31, RIMS3, CD27, DMPK, TMEM273, SH3BGRL, FOXO3B, NDC1, EIF5A2, GALNT3, SH3PXD2B, CCDC122, KIAA0753, TMCO4, ARB2A, SPRN, NSDHL, HSPA5, ARL6IP1, SPTLC3, ASPN, EDIL3, TMEM40, UBA6, CHRNG, INTS6L, TGFB3, SKP2, SIGMAR1, XPNPEP2, CALML4, CDK1, CPT1C, TRAF4, MS4A14, MPHOSPH6, ALDH3B1, LPCAT2, TMEM135, RNF138, PRNP, PRKAB1, NCOA5, SLC35D2, SSC5D, ADGRL2, SERP2, LTB4R2, POLR1E, VMA12, TMEM14A, ATP9A, C16orf89, RAB3C, SAMD10, VPS37B, SLC39A8, EFCAB5, GRB2, GPR34, PLEKHH2, EPHB3, CPVL, TCEAL4, ADAM17, CCN2, CDC42SE1, ITGA9, ZDHHC1, WNT5B, KCTD10, GALK1, SOHLH2, NCKAP5, GRN, MRAP2, CALHM6, UBP1, CYLD, ESPNL, CTSW, SMIM3, ZNF740, PDIA3, GNPTAB, CAMK1D, TRIM26, RNF19A, FLACC1, SERP1, GIMAP6, FZD2, CDCA2, MARCKS, COLEC12, L3HYPDH, TRIM16, FUCA1, CPA3, CORO2A, C21orf91, NLGN2, SKA1, EMID1, ZCCHC7, TRAFD1, KCNQ1, SPATC1L, PPIC, OPN3, CTPS1, HSPH1, MIER1, MARCKSL1, GIT2, TRMT44, STARD3, FPR3, CLU, LIPA, CWC25, WASHC4, SRBD1, PGAP3, GIPC3, CBR1, ZMYND15, PXYLP1, SLC66A3, NOM1, RRBP1, FAM24B, VCAM1, MMP19, L3MBTL3, TSPAN12, ALDH18A1, PCSK5, SYT6, R3HCC1L, AIFM2, ZNF816, PTPRN2, USB1, SUGP2, TRIP4, RTN1, HMMR, TNPO1, FAP, ODAD4, SMS, RASAL2, STX2, MIS12, IDUA, ANKRA2, ADD3, RARS1, TTC8, SPTLC1, RGL1, ZFP90, CARD6, RAB22A, PRDM4, CD248, CADPS2, SLC4A2, BTK, PLAAT5, AIRIM, AKT1, FBN1, ORMDL3, HEXA, ZNF439, TOP1MT, TRIQK, LY86, TMEM59L, LACC1, CARMIL1, SPRYD3, FUCA2, FBLN7, CLDND2, SVEP1, XBP1, BLZF1, ISY1, PTEN, PODN, ARL4D, ORMDL1, C5orf15, LOXL3, TMPPE, ITM2B, ADORA2B, EML4, FBP1, APOBEC3G, SAMHD1, SEC22B, DIPK2A, TKFC, GRHL1, FAM107B, CASP3, ARSD, COLGALT1, ELOVL1, CCL18, PROS1, CYBRD1, RASL11B, ZSCAN32, DISC1, SELENOF, PC, MFAP5, CD164, SELENOT, C8orf88, RAB31, AK9, CFAP97, STYXL1, SIN3B, ADAMTS12, FBXO8, TOX, MSANTD7, PRR5, ZNF26, SPA17, HMGN4, CYP2S1, ACOT7, MS4A4A, PNMA1, NLRP1, SPRED1, EHD3, HIF1A, RRP9, SLC4A3, SLC4A5, COPA, ZNF513, SPATS2L, SPNS1, EVC2, DPYSL5, CLIP2, VANGL1, ADAMTS15, HRH1, HDX, FRMD4B, DNM3, A4GALT, MEAK7, RBBP4, CD28, POR, CST6, CTBS, MICA, CELSR3, PANK3, PDE3B, ZNF699, DERL2, GMFB, DUSP18, TMEM132A, CD160, CP, CMTM3, TNFSF4, XRCC2, TGIF2, PEG10, PGM2, SMIM14, KERA, ADAP2, ORAI2, C3AR1, DUT, RCN1, TMT1B, C2, LAIR1, DHRS9, TBXA2R, STING1, MXRA8, NOVA1, PDE1A, ZNF28, ZNF83, ITGA4, SERPINF1, SIGLEC1, FYRD1, WLS, SNIP1, LLPH, FOLR2, HPGDS, ATP8B4, TSPAN1, POLI, LZIC, PRR5L, SLFN13, TXK, MYO1D, TFF3, LPAR5, CALM2, LRRC8C, CEP57, TTC31, FANCG, PRMT6, ENOPH1, ATF7IP2, HR, CRYBB1, CCDC82, RAD9B, DCLK2, ABCG2, ZFYVE21, EEF1AKMT3, TCEAL8, CASP2, SHC1, KIF2A, RASA2, RPN1, POFUT4, TFCP2, MCOLN3, GBA1, RAP2B, YWHAQ, WDR54, ARHGAP17, RNF121, RNF135, SPIN4, SLC30A1, SUCNR1, DUSP15, VAT1L, TLCD2, NOPCHAP1, CCDC24, FNDC3B, ASS1, SHCBP1, C1orf159, NUP188, COL8A1, GARIN1A, TAPBPL, BMP2K, FBXO2, SEPTIN11, LRRC70, HLA-DOA, EPS8L1, SLC1A5, ARMC10, ABI3BP, SRSF9, CBX3, TBC1D2B, SPATA9, CCDC51, TNFRSF11B, CFAP68, TGFBI, CPLX1, PAPSS1, PFAS, TIPRL, KTI12, IKBIP, CFH, SFXN1, PARM1, MAGOHB, FCGRT, CNDP2, CYP7B1, TNMD, FHAD1, COMP, RIT1, TMEM243, DCAF13, INTS7, HNRNPC, ZNF805, MGP, ERMAP, TTLL12, PLD4, PLEKHB2, TNFRSF1B, REXO5, ARPC5, ZNF600, RCAN1, HACD3, TCF3, SLC35E3, AP3S1, MAP3K7, SS18, SERPIND1, ATF6, SNX6, IPO4, MORN2, SPIN2B, TMX1, NINL, CEP135, MAN1C1, ACSL5, SCML4, F2R, ADPRH, TOP2A, PLD3, AXL, ROBO3, MBOAT2, WEE1, METTL6, SCIN, FZD9, NSD2, L1CAM, KMT5C, CEPT1, MAN1A1, TM9SF3, TCTN3, TXNDC12, COL12A1, CENPP, CNRIP1, SSR1, LRRC45, PDIA6, SRD5A1, MARVELD1, LDAH, FMNL3, CCPG1, DPY19L1, CHST7, ADAT1, SH2D2A, LTBP2, DDX50, TRIM66, TPST1, VAV2, GBP6, TMEM79, EML2, ADA, PI4KA, OSBPL8, CD44, SCAMP4, ARHGEF39, GAS2L3, SMIM15, POGLUT1, MCM4, IL10RA, SNX2, APEX2, SYT11, ATG12, MAN1B1, SCYL2, H2AC11, MPZL2, PGBD2, PTH1R, IRF5, VCAN, OMG, NUDT18, MTMR2, PI4K2B, GGTA1, TNFAIP1, CSNK1G3, CMKLR2, DHRS1, GOLT1B, CAB39L, BTN2A1, FAM229B, ARMCX6, TMEM51, PLK4, ACKR1, CMKLR1, GLB1, SPP1, AIDA, BICC1, AP3M2, ALDH16A1, DAB2, TCEAL3, LRRC75A, NFKBID, UST, IFT56, RPUSD1, GSKIP, TRIM35, TRAF7, KIAA0825, PIGM, GNB4, ZDHHC23, AP1G2, GLOD4, C1QA, CSTF3, BCL2L1, CD109, FDXACB1, TNFAIP8, PEG3, TK1, DDIAS, TSPAN6, NCAM1, UBTD2, EFEMP1, POGLUT2, SLC39A14, LRRC1, FLVCR2, TMEM170A, TMEM87A, C4orf33, RECQL, MFHAS1, ZNF121, CCDC50, MYO1E, CDK2, VMA22, TRERF1, TRIM38, PDCL, PPCS, ZNF562, RP2, VSIG4, SPHK2, PROSER3, RAB20, FGFR4, NOX4, PIGO, IL2RA, DPP4, THSD7A, STX12, PROCR, COMMD10, HEY1, CNN1, GLUD1, IGSF21, CLDN7, C1S, SLC8B1, CCT2, CDC73, SLC30A4, FANCD2, MMP2, IFT57, ATP13A2, PREPL, CA12, CLSTN1, SCPEP1, PIH1D2, RAB1A, ATP6V1G2, PAX7, MAPK8IP1, VOPP1, ADAM22, OGN, C1GALT1, AKAP3, KCTD3, FANCI, ERCC6L, ACTR3, STEAP2, GAK, ZFP69, GALE, ENPP2, ZNF85, ABR, ZNF267, ADAMTS10, NOD1, ACTG2, ERMARD, GALNT17, SLCO3A1, FAM20A, FSTL1, ATL1, DAP, MICB, GNG2, ELMO2, PI16, CD3G, SERPINB8
